Paper: PMC6016040
Source: Rummagene, which extracts columns of genes from supplementary tables. Genes are given as human symbols even where the study used another organism, and not in the table's order.

Column: v1.xml-TABLE_II-Gene
Genes (11): IL4 KIF3A SOCS3 TSLP SPINK5 CAPN14 HRNR ADCY2 CD14 PDE4B IL10
